Paper: PMC6581584
Source: Rummagene, which extracts columns of genes from supplementary tables. Genes are given as human symbols even where the study used another organism, and not in the table's order.

Column: v1.xml-Table_1-Gene
Genes (15): ACTB ACTG1 ANK2 ANK3 CENPF CFL2 ENAH EPB41 MAP4 MYH10 MYO18B MYO6 OBSCN SPTAN1 SPTBN4
